Paper: PMC7652818
Gene lists read by software from the paper's tables and supplementary files (Rummagene). Names were converted to human gene symbols, whatever the organism studied; row order is not kept.

Column: fneur-11-566124.nxml--Methylation_sites_platform
Genes (6): AHCY, APOE, CBS, MMP2, MTHFR, TP53
